Paper: PMC4257337
Gene lists read by software from the paper's tables and supplementary files (Rummagene). Names were converted to human gene symbols, whatever the organism studied; row order is not kept.

Column: e-70-o1173.pdf-4-N3
Genes (11): BBS9, C12orf57, C2, C3, C4A, C5, C6, C7, C9, PLAC8, SUPT20H
